Paper: PMC5129911
Gene lists read by software from the paper's tables and supplementary files (Rummagene). Names were converted to human gene symbols, whatever the organism studied; row order is not kept.

Column: oncotarget-07-39026-s002.xlsx-Supp_Table_3A-Supplementary_Table_3A_358_gene_set_modulated_by_Wnt3a
Caption: whole transcriptome analysis identified 358 genes differentially regulated by Wnt3a in progenitor HepaRG cells (**Supplementary Figure 2E-2H and Supplementary Table 3A**)
Genes (288): A1BG, ABCD2, ACACB, ACTN1, ADAM12, ADAM19, ADARB2, ADGRF5, ADGRV1, AGR2, ALDH3A1, ALDH7A1, ALPK2, ANKRD30A, APOB, ARHGAP20, ARHGDIB, ARHGEF3, ARID3A, ARL4C, BCO2, BEST2, BMF, BMP1, BNC2, BTNL9, C5orf46, CARD11, CCDC3, CCDC80, CCN1, CCNG2, CCR1, CDCP1, CFAP74, CFL1, CHPF2, CLDN2, CLIC3, CLSTN2, COL1A1, COL1A2, COL3A1, COL5A1, COL5A2, CORO1C, CPEB1, CRACDL, CRISPLD2, CSF1R, CSPG5, CSRP3, CTHRC1, CXCL3, CYP1B1, CYP4B1, CYP7B1, DACT1, DCAF15, DCBLD2, DCN, DENND3, DHDH, DHRS9, DIO2, DISC1, DLX5, DNM3, DOK7, DPT, DPYSL3, ENDOD1, ENO2, EPHA10, EPHB2, EPYC, EVA1A, EVI2A, EXT1, EYA2, F3, FA2H, FAP, FBLIM1, FBN1, FBXO27, FCGBP, FGD3, FGD4, FHL2, FIBCD1, FLNA, FN1, FPR1, FRAT1, FRMD5, GASK1A, GBP1, GCH1, GCNT1, GHR, GLIPR1, GNG4, GOLGA8F, GPC6, GRAMD1A, GRK3, GRK4, HAPLN1, HMCN1, HOGA1, IGF2BP3, IGFBP5, IGFL1, IGFL2, IGFL3, IHH, IL1R1, IQCN, ITGA5, ITGA8, ITGB4, JAG2, JAKMIP2, JAM2, KCNK5, KIF26B, KLF7, KLHL30, KLHL4, KRT4, LAIR1, LAYN, LCE1A, LCP1, LEF1, LFNG, LGALS2, LHB, LRRC15, LUM, LY6D, LYPD1, LZTS1, MAGED4B, MARCO, MB, MBP, MCF2, MDFI, MEX3B, MILR1, MMD, MMP13, MMP2, MMP7, MOXD1, MPV17L, MRC1, MRC2, MRTFA, MUCL1, MYADM, MYH9, MYL2, NANOS1, NAV1, NDRG4, NINJ2, NKD2, NOG, NR3C2, NREP, NRG2, NUDT16, NUDT8, NXN, OCLN, ODAPH, OLFML3, P4HA2, PAIP2B, PAMR1, PANX2, PARD6B, PCDH9, PCDHB15, PCSK5, PDE8B, PDGFRL, PDHA1, PDLIM3, PDLIM7, PHLDB1, PI15, PITX2, PKP3, PLAAT2, PLAUR, PLIN4, PNLIPRP3, POTEE, POTEF, POTEM, PPP2R2C, PRAG1, PRICKLE2, PRKAR2B, PRR5L, PRSS23, PSCA, PSG8, PSTPIP2, PTPN22, PTPRQ, RAB26, RALGPS1, RARG, RASGRP2, RASSF4, RASSF9, RBM24, RDH10, RGCC, RNF148, RNF43, ROS1, RPGRIP1, RSPO3, RSU1, S100P, SAXO6, SCG5, SDC3, SEMA3C, SEPTIN11, SERPINE1, SH3BP4, SH3GL3, SLC12A8, SLC1A3, SLC26A2, SLC26A9, SLC38A3, SLC6A16, SLC7A5, SLIT2, SPARC, SPINK5, SPOCD1, SPOCK1, SPTB, SRPX2, ST6GAL2, STK32B, STOX1, STXBP6, TACC2, TCF7, TCHH, TCOF1, TDRD6, TEX15, TGFB2, TGFBI, THBS2, TMEM116, TMEM158, TMEM8B, TNC, TNFAIP6, TNRC18, TPM4, TRIM55, TRIM63, TRMT9B, TYRP1, USF1, USP43, VCAN, VSIG1, WFDC3, ZBED3, ZFP2, ZNF474, ZNF503, ZNF608, ZNF827

Column: oncotarget-07-39026-s002.xlsx-Supp_Table_3B-Supplementary_Table_3B_Control_siRNA_transfection_169-gene_set
Caption: whole transcriptome analysis identified 358 genes differentially regulated by Wnt3a in progenitor HepaRG cells (**Supplementary Figure 2E-2H and Supplementary Table 3A**)
Genes (137): ACACB, ACTN1, ADAM12, ADGRV1, ALDH3A1, ANKRD30A, ARHGDIB, ARHGEF3, BMF, BMP1, C5orf46, CARD11, CCDC3, CCNG2, CCR1, CDCP1, CFAP74, CFL1, CHPF2, CORO1C, CRACDL, CSPG5, CYP1B1, CYP7B1, DCAF15, DCBLD2, DCN, DENND3, DISC1, DNM3, DPYSL3, ENDOD1, EPHA10, EVI2A, EXT1, FBXO27, FCGBP, FGD4, FHL2, FIBCD1, FLNA, FPR1, FRAT1, FRMD5, GASK1A, GHR, GLIPR1, GNG4, GRAMD1A, GRK3, HOGA1, IQCN, ITGA5, JAG2, JAM2, KCNK5, KIF26B, KLF7, KLHL30, LAYN, LCE1A, LZTS1, MB, MBP, MCF2, MEX3B, MILR1, MMD, MOXD1, MRTFA, MYADM, MYH9, MYL2, NAV1, NDRG4, NINJ2, NRG2, NUDT16, NUDT8, NXN, OCLN, PAIP2B, PANX2, PARD6B, PCDH9, PCDHB15, PDHA1, PDLIM3, POTEE, POTEF, POTEM, PRSS23, PSG8, PSTPIP2, PTPN22, PTPRQ, RAB26, RARG, RASGRP2, RASSF4, RASSF9, RNF148, ROS1, RSPO3, RSU1, SAXO6, SDC3, SEPTIN11, SH3BP4, SLC26A9, SLC6A16, SLC7A5, SLIT2, SPTB, STK32B, STOX1, STXBP6, TACC2, TCHH, TCOF1, TDRD6, TEX15, TGFB2, THBS2, TMEM116, TMEM158, TMEM8B, TNFAIP6, TNRC18, TRIM55, TRIM63, USF1, WFDC3, ZBED3, ZFP2, ZNF608, ZNF827

Column: oncotarget-07-39026-s002.xlsx-Supp_Table_3C-Supplementary_Table_3C_β-catenin-dependent_signature_142-gene_set
Caption: whole transcriptome analysis identified 358 genes differentially regulated by Wnt3a in progenitor HepaRG cells (**Supplementary Figure 2E-2H and Supplementary Table 3A**)
Genes (112): A1BG, ADARB2, ADGRF5, AGR2, ALDH7A1, ALPK2, ARHGAP20, ARID3A, ARL4C, BCO2, BEST2, BNC2, BTNL9, CCDC80, CCN1, CLDN2, CLIC3, CLSTN2, COL1A1, COL1A2, COL3A1, COL5A2, CPEB1, CRISPLD2, CSF1R, CSRP3, CTHRC1, CXCL3, DACT1, DHDH, DHRS9, DIO2, DLX5, DPT, ENO2, EPHB2, EPYC, EVA1A, EYA2, F3, FBLIM1, GBP1, GCNT1, GOLGA8F, GPC6, GRK4, HAPLN1, HMCN1, IGF2BP3, IGFBP5, IGFL1, IGFL3, IHH, IL1R1, ITGB4, JAKMIP2, KLHL4, LAIR1, LCP1, LEF1, LFNG, LGALS2, LUM, LYPD1, MAGED4B, MARCO, MMP13, MMP7, MPV17L, MRC1, MUCL1, NANOS1, NKD2, NOG, NR3C2, NREP, ODAPH, P4HA2, PAMR1, PCSK5, PDE8B, PDLIM7, PHLDB1, PI15, PITX2, PKP3, PLAAT2, PRAG1, PRICKLE2, PRR5L, RALGPS1, RBM24, RDH10, RGCC, RNF43, RPGRIP1, SEMA3C, SERPINE1, SLC12A8, SLC1A3, SLC26A2, SLC38A3, SPARC, SPINK5, SRPX2, ST6GAL2, TCF7, TPM4, TYRP1, USP43, VSIG1, ZNF503

Column: oncotarget-07-39026-s002.xlsx-Supp_Table_3D-Supplementary_Table_3D_β-catenin-independent_signature_47-gene_set
Caption: whole transcriptome analysis identified 358 genes differentially regulated by Wnt3a in progenitor HepaRG cells (**Supplementary Figure 2E-2H and Supplementary Table 3A**)
Genes (39): ABCD2, ADAM19, APOB, COL5A1, CYP4B1, DOK7, FA2H, FAP, FBN1, FGD3, FN1, GCH1, IGFL2, ITGA8, KRT4, LHB, LRRC15, LY6D, MDFI, MMP2, MRC2, OLFML3, PDGFRL, PLAUR, PLIN4, PNLIPRP3, PPP2R2C, PRKAR2B, PSCA, S100P, SCG5, SH3GL3, SPOCD1, SPOCK1, TGFBI, TNC, TRMT9B, VCAN, ZNF474

Column: oncotarget-07-39026-s002.xlsx-Supp_Table_3E-Supplementary_Table_3E_FZD8_CRD-sensitive_signature_233-gene_set
Caption: whole transcriptome analysis identified 358 genes differentially regulated by Wnt3a in progenitor HepaRG cells (**Supplementary Figure 2E-2H and Supplementary Table 3A**)
Genes (188): A1BG, ABCD2, ACACB, ACTN1, ADARB2, ADGRF5, ADGRV1, ALDH3A1, ALDH7A1, ALPK2, ARHGDIB, ARHGEF3, ARID3A, BCO2, BEST2, BMF, BTNL9, C5orf46, CCDC3, CCNG2, CCR1, CDCP1, CFAP74, CHPF2, CLIC3, COL3A1, COL5A2, CORO1C, CRACDL, CRISPLD2, CSPG5, CYP1B1, CYP7B1, DCAF15, DCN, DENND3, DHDH, DHRS9, DISC1, DNM3, DPT, DPYSL3, EPHA10, EPHB2, EPYC, EVA1A, EVI2A, EXT1, F3, FBN1, FBXO27, FCGBP, FGD3, FGD4, FHL2, FIBCD1, FLNA, FN1, FRAT1, FRMD5, GASK1A, GCH1, GHR, GNG4, GOLGA8F, GRAMD1A, GRK3, GRK4, HAPLN1, HOGA1, IGF2BP3, IGFBP5, IHH, IL1R1, IQCN, ITGA8, JAG2, JAKMIP2, KCNK5, KIF26B, KLF7, KLHL4, LAIR1, LAYN, LCE1A, LCP1, LEF1, LFNG, LUM, LYPD1, LZTS1, MAGED4B, MB, MBP, MDFI, MEX3B, MILR1, MMD, MOXD1, MRC1, MRTFA, MUCL1, MYADM, MYH9, MYL2, NAV1, NDRG4, NINJ2, NKD2, NOG, NR3C2, NUDT16, NUDT8, NXN, OCLN, PAIP2B, PAMR1, PARD6B, PCDHB15, PDE8B, PDHA1, PDLIM7, PHLDB1, PI15, PITX2, POTEE, POTEF, POTEM, PPP2R2C, PRAG1, PRICKLE2, PRSS23, PSTPIP2, PTPRQ, RAB26, RALGPS1, RARG, RASGRP2, RASSF4, RBM24, RDH10, RGCC, RNF148, ROS1, RPGRIP1, RSPO3, SAXO6, SDC3, SEMA3C, SEPTIN11, SERPINE1, SH3BP4, SLC1A3, SLC26A2, SLC26A9, SLC6A16, SLC7A5, SLIT2, SPINK5, SPOCD1, SRPX2, ST6GAL2, STK32B, STOX1, STXBP6, TACC2, TCOF1, TDRD6, TGFB2, THBS2, TMEM116, TMEM158, TMEM8B, TNRC18, TPM4, TRIM55, TRIM63, TRMT9B, TYRP1, USF1, USP43, VCAN, WFDC3, ZBED3, ZFP2, ZNF503, ZNF608, ZNF827

Column: oncotarget-07-39026-s002.xlsx-Supp_Table_3F-Supplementary_Table_3F_FZD8_CRD-refractory_signature_125-gene_set
Caption: whole transcriptome analysis identified 358 genes differentially regulated by Wnt3a in progenitor HepaRG cells (**Supplementary Figure 2E-2H and Supplementary Table 3A**)
Genes (100): ADAM12, ADAM19, AGR2, ANKRD30A, APOB, ARHGAP20, ARL4C, BMP1, BNC2, CARD11, CCDC80, CCN1, CFL1, CLDN2, CLSTN2, COL1A1, COL1A2, COL5A1, CPEB1, CSF1R, CSRP3, CTHRC1, CXCL3, CYP4B1, DACT1, DCBLD2, DIO2, DLX5, DOK7, ENDOD1, ENO2, EYA2, FA2H, FAP, FBLIM1, FPR1, GBP1, GCNT1, GLIPR1, GPC6, HMCN1, IGFL1, IGFL2, IGFL3, ITGA5, ITGB4, JAM2, KLHL30, KRT4, LGALS2, LHB, LRRC15, LY6D, MARCO, MCF2, MMP13, MMP2, MMP7, MPV17L, MRC2, NANOS1, NREP, NRG2, ODAPH, OLFML3, P4HA2, PANX2, PCDH9, PCSK5, PDGFRL, PDLIM3, PKP3, PLAAT2, PLAUR, PLIN4, PNLIPRP3, PRKAR2B, PRR5L, PSCA, PSG8, PTPN22, RASSF9, RNF43, RSU1, S100P, SCG5, SH3GL3, SLC12A8, SLC38A3, SPARC, SPOCK1, SPTB, TCF7, TCHH, TEX15, TGFBI, TNC, TNFAIP6, VSIG1, ZNF474

Column: oncotarget-07-39026-s002.xlsx-Supp_Table_3G-Supplementary_Table_3G_β-catenin-dependent_FZD8_CRD-sensitive_signature_77-gene_set
Caption: whole transcriptome analysis identified 358 genes differentially regulated by Wnt3a in progenitor HepaRG cells (**Supplementary Figure 2E-2H and Supplementary Table 3A**)
Genes (65): A1BG, ADARB2, ADGRF5, ALDH7A1, ALPK2, ARID3A, BCO2, BEST2, BTNL9, CLIC3, COL3A1, COL5A2, CRISPLD2, DHDH, DHRS9, DPT, EPHB2, EPYC, EVA1A, F3, GOLGA8F, GRK4, HAPLN1, IGF2BP3, IGFBP5, IHH, IL1R1, JAKMIP2, KLHL4, LAIR1, LCP1, LEF1, LFNG, LUM, LYPD1, MAGED4B, MRC1, MUCL1, NKD2, NOG, NR3C2, PAMR1, PDE8B, PDLIM7, PHLDB1, PI15, PITX2, PRAG1, PRICKLE2, RALGPS1, RBM24, RDH10, RGCC, RPGRIP1, SEMA3C, SERPINE1, SLC1A3, SLC26A2, SPINK5, SRPX2, ST6GAL2, TPM4, TYRP1, USP43, ZNF503
